Gene lists read by software from the paper's tables and supplementary files (Rummagene). Names were converted to human gene symbols, whatever the organism studied; row order is not kept.

Genes (9): HMGB1, HSPA1A, HSPD1, S100A12, S100A2, S100A7, S100A8, S100A9, TSLP
Column: cimb-46-00228.nxml-Table_3-Alarmin

Paper: PMC11049642
